Paper: PMC9989837
Source: Rummagene, which extracts columns of genes from supplementary tables. Genes are given as human symbols even where the study used another organism, and not in the table's order.

Column: tjad005_suppl_supplementary_material.docx-0-Control_Site
Caption: found therein at the conclusion of this study for each site are provided in **Supp Tables 1–3 (online only**)  Click here for additional data file
Genes (6): C2 C3 C4A C5 C6 C7
